Source: Rummagene, which extracts columns of genes from supplementary tables. Genes are given as human symbols even where the study used another organism, and not in the table's order.

Genes (8): ADGRL3, CACNA1D, TANC2, EPHA5, SCD, AFF2, GLT6D1, PRRG1
Column: 12711_2022_Article_707.nxml--Genes
Caption: Figure **2**  QTL detected in the meta-analysis for MUNCLDN14-RF00001ADGRL3EPHA5ODAM-CSN3GLT6D1ENSBTAG00000054425-OLFM1ENSBTAG00000053637TANC2CACNA1DSCDMBNL3-HS6ST2AFF2ENSBTAG00000009457-ENSBTAG00000045756PRRG1

Paper: PMC8858489
